Paper: PMC12627086
Gene lists read by software from the paper's tables and supplementary files (Rummagene). Names were converted to human gene symbols, whatever the organism studied; row order is not kept.

Column: 41698_2025_1154_MOESM1_ESM.pdf-1-MUTYH
Genes (10): AKT1, CDK12, CDKN2A, CREBBP, DNMT3A, FANCC, HRAS, NF1, RAF1, TERT
